Source: Rummagene, which extracts columns of genes from supplementary tables. Genes are given as human symbols even where the study used another organism, and not in the table's order.

Genes (6): IBSP, VEGFA, GAPDH, SPP1, ANGPT1, BGLAP
Column: pone.0129605.s005.doc-0-Gene
Caption: Primer sequences for real-time quantitative RT-PCR.(DOC)  Click here for additional data file

Paper: PMC4460026
